Source: Rummagene, which extracts columns of genes from supplementary tables. Genes are given as human symbols even where the study used another organism, and not in the table's order.

Genes (473): CPAP, ATP6V1H, MTX3, SMCR8, MYO7A, LARP4, VPS45, LSM1, CLASP1, CCDC12, DNAJA2, CDH3, KL, FOXD1, DDX52, C1GALT1, NAA50, NXT2, RBM39, TMUB2, FAM120C, GPX4, PPM1B, C9orf85, FRMD3, USP36, SLC10A1, IDH3A, RHEB, TMEM200A, HSPA5, RALBP1, RABGGTB, GATA6, RPL5, POLR2E, XPO7, B3GNT9, TSG101, UBE2C, SLC8B1, RBM34, RPLP0, PHF13, RHOU, SIRT3, WNT7A, LRRC4B, RFLNA, CDCA4, RBFOX1, TKFC, POLR2H, OCA2, EIF3E, GIN1, ASB3, TMCO1, E2F7, AKAP7, PPP2R1A, UROC1, TBATA, RAB20, UQCRB, CSRP1, GGT1, JAK2, ATP5PF, GREM1, TGFBI, PFKM, SLC6A19, ZDHHC21, PNO1, NEURL1, LNX2, HPDL, PHEX, MBD2, GOLGA6L22, TOMM70, MYH1, FZD8, MPHOSPH10, ANKRD1, MBTPS1, ZMYND19, KLF12, SEC22A, MIF4GD, EXOSC8, SUPT7L, CEP20, TMED7, FOXB1, LGI1, TRMT13, CTDNEP1, PTK7, EIF4E, BDKRB1, CRISP3, EIF3F, ADAMTSL5, NUDT21, KIF6, SFRP1, WDR83, PPARGC1A, MLH3, WDR46, SLC25A13, CNBD2, OLFML2B, AHSA1, FOXC1, BLTP1, NFYB, SALL2, IMPDH1, SNRPD2, ZP4, ZNF383, CARM1, CLCN3, ATM, TNFAIP6, SNRPG, MAP2K3, PXYLP1, TCIRG1, CYP26A1, STRAP, EIF4E2, FARS2, ACVR1, KLF2, HNF1A, GATA2, ITPKC, CFAP20, CYYR1, PABPC4, DMBT1, TRIM71, RFT1, SUFU, CHRNA1, RARB, SEMA5B, MAP3K15, FGFRL1, STRA6, FLRT3, SLC25A11, CISD1, RNF113A, ZNHIT3, GPAM, GNL2, GLS, MET, MAGOHB, COL21A1, MAP1LC3A, RBFOX3, PHYH, DNAJC13, FZD2, INSC, SEMA6A, PARS2, UBE2K, LSM6, ARL4A, SF3A1, DMD, MYG1, SIRAL1, FOSL1, TOMM40, WDR36, WDR74, PDE6H, KCNJ4, HBS1L, FUBP3, HTT, PALMD, MYCN, RAI1, HDAC3, C3, DDX49, FRMD1, MYL4, EEIG2, NDUFA6, LTBP3, ZNF706, FTCD, MSR1, ALG3, CUL2, LAMB2, POLR1C, GTPBP10, ANP32B, LAMB1, BCAR1, PURA, G2E3, SRP72, PSME3, RBCK1, SFRP5, NCOA1, TCHH, METRN, NFKBIA, NEFH, NDUFA13, RPL7L1, ATP6V0A4, CERKL, FGF8, RPL7, EIF4A2, MEX3A, CAD, LRTM2, ST6GAL1, ZNF148, ARHGEF3, RGS16, DDX47, MXRA5, XPOT, PHF5A, USH2A, FBXW7, NAV2, CA10, MTA1, CROT, FGF19, MRPL53, ENTREP2, ELK1, KCNJ12, ATP13A4, CACYBP, ITGB1, TBCD, NCDN, EZH2, LYPD6, TRIM9, PUM1, FERMT2, MECR, HSPA12A, KCNK10, FOLR1, LSM5, TMEM214, MTOR, ZNHIT6, ARHGAP8, BMP4, NATD1, EFNA3, NDUFS8, TWIST1, SVEP1, STOX2, HES1, SLC7A2, RAN, MRPL22, RIMKLB, CDC25A, NTN3, ZNF837, ROMO1, ATP6V1E1, MTUS1, LHPP, RBM22, EIF3D, CYP7B1, CNPPD1, CLU, VNN2, ZDHHC17, CPM, HNF1B, VDAC2, PBDC1, PLRG1, NKX6-2, MYLK3, POLRMT, NMRK2, UBE2W, RGMA, COL2A1, CD36, HDX, EEF1A1, SLC4A10, OAT, NAP1L1, DGKD, FAM199X, RECK, RPS27L, NUAK1, UBE2Q2, SUOX, ASL, TNNC2, ACAP3, ARSD, SSR2, NHP2, HSP90AA1, PLPP2, SMOC2, MIDEAS, NTN1, PDS5B, NAA30, POLA2, GABARAPL2, ZP3, MMAA, COL5A1, SCLT1, EBF3, FOS, EMC8, NEMP1, NAA10, PPP3R1, PDIA5, COL13A1, DPF2, SMARCB1, MYH6, CBFA2T3, RRP12, NEURL1B, RNF26, ELP3, AK6, RNASEH1, TM4SF4, SRP14, DGCR2, ADGRA2, SHH, MRPS2, E2F4, LARS2, ZBTB2, AFF3, AP5S1, MBTD1, MAPK8IP1, PCBP3, ITGB1BP1, PSPC1, SMARCA5, AIRIM, FBXW4, HMGB1, MIB1, RPL34, RSL1D1, CDCA7L, WDR89, GSTK1, RARG, GPS2, SSBP1, CTSC, NRBP1, ACCS, RBM46, ARHGEF5, EXTL3, TBC1D7, OLFM4, CCNB2, MEIS1, PTPRK, HMGB2, PTH2R, IVNS1ABP, PIM1, GTF3C6, ABLIM1, TRMT44, ACE2, PKNOX2, USP37, MPPED2, SCYL3, ARHGAP15, CLP1, PHAX, DUSP10, ADAT1, CCDC97, MASTL, UTP6, HOXB1, FDFT1, FZD4, SCX, B3GNT3, BOP1, RCE1, RPS7, EYA4, PFKP, NLRP3, SRRT, AKAP6, PTCD2, SMAD1, USP38, ELOC, IQCC, ATIC, HNRNPK, MRPL50, GID4, CFAP65, TADA2A, ZNF414, SRSF11, PRORP, XTBD1, COLEC12, MALSU1, GNAQ, MCPH1, TLX1, LRP2, ADAM10, HUS1, BCDIN3D, NAB2, FMNL2, NUDCD2, FYCO1, GPR137C, MAX, PRICKLE2, STOX1, DNAJA1, MEIS2, ACP6, EML1, MAL2, IPO7, ATP6V1B2, RAB33B, ENPP7, SIX3
Column: 41467_2019_12687_MOESM2_ESM.xlsx-DESeq2_T21vT20_downregulated-geneID
Caption: Supplementary Dataset 1

Genes (775): PEX5, SULT1B1, XPNPEP2, SPO11, P4HA1, CADM1, STOM, MANBA, DUSP4, PPP1R9A, VIT, ACP6, CACNB4, PPP3R1, BFSP1, SEMA3F, PIK3C2B, GLRX, HID1, SULF1, CFTR, ELAPOR1, KIFAP3, EDNRB, CPNE3, ABCC1, RIN2, ZZEF1, KCNJ11, MYH9, PRDM16, OPLAH, PDE2A, PTPRG, SLC24A1, PLEC, GTPBP1, KRT9, HEXD, SCRT1, GRIK2, GALNT3, GLRA2, INTS2, RIPK2, LRRN1, ADAM19, COL11A1, LMO3, KIRREL1, ZSWIM6, DHPS, NEU2, RPS15, RGS20, EPB41L4A, SOCS3, CDC42BPB, GANAB, ECE2, DNMT3A, EHF, TGFBR2, DOCK7, CPB1, WDR74, TRIM5, HLF, DSP, TBP, LYVE1, NTAN1, PPM1L, RTN4R, AACS, MTMR3, ADGRB1, HSP90B1, TEX264, POPDC1, CAP1, LASP1, PRORP, KIAA1217, MCL1, DPEP1, VWDE, LDLRAD4, LRAT, CYRIB, ITGB3, CYTH2, DUSP14, AQP4, SBF1, GCLM, PTPRS, IGFBP7, STXBP5, FLII, FBXO16, ATP2B3, LMBR1, SHANK2, SRMS, SFMBT2, RIMS2, MYOM2, ARSD, VASH2, EDIL3, PGM3, QDPR, KCNQ3, NEFM, AHR, AXL, ADD1, SAMD4A, DET1, CAPN9, CFAP70, KIAA1549L, IRF2BPL, ARL4A, SYT10, SRSF3, ADAP1, CRY1, TSC22D1, P2RY4, RASSF8, RBMS1, MAL, CRHBP, TPM1, PARP15, ELF2, CSRP1, PSMA4, MEIS2, WNT1, TMEM263, LRP4, RAB8B, ACSL3, GRHL2, CXCR3, SLC13A1, TBC1D16, CD109, SPTBN1, TM9SF2, COL14A1, STT3B, SYTL1, LRIG3, RUNX2, FLNB, MYO10, DST, KLC4, AVIL, JUN, POU4F2, CALR, RHPN2, ANXA5, KCNK16, PHLDB1, CEBPB, LOXL3, ECE1, CORIN, SOSTDC1, RIPK1, DSPP, SYTL3, CTSL, HMCN1, SLC4A4, OBSCN, GPHB5, DNAH7, ROBO2, KIF5C, ADA2, NFATC1, UBE2R2, FAT4, CTNNB1, KIF6, COL4A6, B4GALT2, CACNG2, MYZAP, PXDN, GALNT10, SLC37A2, ZEB2, SBSPON, COA1, MPRIP, RASGRP3, CDC42EP4, PTPRF, SDK2, RNF103, CHST5, PNPLA8, EPB41L5, ITGA2, ATP2B4, TIMP3, SRSF5, ITGA10, EBF3, PLEKHG4B, B3GNT3, TFF2, SCHIP1, IGFBP3, PCDH18, PDIA3, SEMA6B, CSTB, CNN3, DLC1, DSC2, PRKCA, RNF31, MIEN1, CAVIN2, PDZD2, SLC8A1, DHRS7, PLCB4, PRADC1, FAM3D, PCDH9, GALNTL6, EPHB3, TRAPPC10, AKAP9, ZBTB35, SOD1, SDC4, GALNT14, ADAMTS3, PLEKHG1, DDX39B, PLA1A, MDH1B, CAV1, CFAP43, LMNA, PRAF2, KCTD10, MGAT4C, TRPM5, FKBP9, MYO5B, MYOF, NDRG3, CTSA, CADPS, GCLC, DHRS9, GNAI2, ITGA5, C1QTNF5, CACNA1D, IL12B, TCAF2, PIK3CG, ADCY5, MORC2, TRPC4, BOK, MOXD1, OSBP2, TRIM8, CAPN5, TPM4, PRKCSH, DENND11, GBE1, TFE3, BAHD1, TFPI2, PAPPA, NR2F1, RAPGEF2, NHERF2, SULT6B1, S100P, REL, DNAJC3, MTSS2, CXXC5, PPP1R42, CARMIL1, RAB3C, FRMD4A, COL15A1, WDFY3, ZNF385B, TMEM164, GPRC5C, SEMA3D, RBFOX3, NOVA1, PLCB1, REEP1, TXNDC11, KCNA4, SLC16A6, COL12A1, ADGRB3, SERPINH1, MDGA2, ADGRV1, DMD, IDH3A, LGALS3, ADGRL3, ITGA7, FGF9, PLXNA2, SORL1, ITGB5, SLC75A1, ANKH, IRF8, KLHL24, UGT8, COL6A3, RAB32, MMP13, IL17B, ATP8A1, LRRN2, ST3GAL5, TM7SF2, TRIM67, S100A1, SLC9B2, NCSTN, ABCC3, RORB, COL5A2, DDR1, IGFBPL1, SDC1, KCNK1, CCR10, ANGPTL2, MMP17, ANTKMT, SPECC1, ATF4, PTGES3, NID1, COL1A1, RAB5C, PGD, SOX5, MEGF6, SMG7, PELI2, RHO, CCT6A, IL13RA2, FMNL2, NECTIN1, DUSP7, ITPR1, RGS12, EPYC, COL6A2, CACNA1G, NOS3, TMEM47, MEIS1, GFPT1, CNGB1, FBXL13, TRPS1, DRC2, DAPP1, ADAMTS6, CALML5, DCHS1, MYH10, CCDC47, LARP4, MICAL3, PRKCB, ITGA11, SIGLEC15, NTN4, ATP1A3, NIBAN1, ST6GAL2, SRRM2, ELAPOR2, SGK1, ABLIM1, MEF2B, MYORG, ZFHX4, NLGN3, ARHGDIA, ASPSCR1, CASKIN1, LBP, MYT1L, NFATC4, SCUBE1, SHANK1, MYO1E, FLNC, GRIA4, PLA2G4A, KDELR2, COL22A1, SH3GL3, CHRNA10, CDON, SH3PXD2B, CYP1A1, TGFB2, CA2, CAPN1, PLPPR1, LRRK2, SRRM1, PREX2, PDE10A, TMEM45B, SLC22A7, SDK1, ELK3, SHROOM2, DHDDS, PLBD2, CLIC5, FBP1, EIF2S3, HS3ST3A1, ZNF469, MKNK2, ATP10A, MAB21L4, ACSM3, RAB23, FNDC1, SYNE1, GBF1, HHIP, SSUH2, PHLDA3, B3GNT7, SIAE, CDK5R1, ANTXR1, MCAM, UPK1B, HOGA1, GLS, COL3A1, MAPKBP1, P2RY1, ATP8A2, SLC39A12, NDUFA2, RHOC, DNAH12, FNDC4, XPO7, PBLD, NRCAM, TCN1, SULT4A1, ADGRD2, COPA, ITGB1, GAS1, RIPOR1, NBL1, MATN1, COL28A1, CAPN3, DSC1, DOT1L, TACR3, ANKRD28, ASPA, CYP26C1, EFNB1, VGLL4, ERC1, IPO4, ADCY8, TEP1, PSD, SPAG17, COL11A2, STX12, IGSF10, LARP1B, CEP170, UMODL1, ARHGAP15, PTPRA, SRGAP1, CALD1, NEUROD1, DYNC1H1, RSPH14, MAPKAPK2, ADAMTS17, WFDC3, HERPUD1, KCNT1, AP1AR, ACO1, TRAF3IP2, FREM1, PALS1, GLRB, DCLK2, IRX2, FA2H, SOX21, LINGO1, PKP3, CASP7, AGFG1, GAB1, ATOH8, MATN2, YWHAG, RAB30, COL2A1, CRELD1, ANKDD1A, VPS13A, PARVB, CSK, SYT9, RARB, WNT3, PRR16, CFAP210, PLXNA1, IGFALS, PPP1R3E, MFRP, MACF1, BCO2, WDR1, UBE2QL1, AGAP2, COL5A1, RRAGC, CARD11, HSPG2, KIF13A, NIPAL2, LIPM, ACSM5, PALD1, OLIG2, PRSS12, SGK3, ARHGEF18, AGR3, TXNDC5, PKM, ARID3A, SLC25A1, EVPL, GFRA2, RPE65, NTNG1, FERMT2, SETD1A, EFNA3, FRY, NFASC, ABHD3, SIK2, TRIM65, CDC42EP5, BMP4, ADAM9, ECPAS, SLC35A2, NSF, THSD4, TM9SF3, CCN6, AGXT2, DNAJB11, STRADA, ADRB1, PRRC1, GGA1, CAPN8, DPYSL2, FREM2, RRAS2, SLC45A3, CEP350, BLTP1, KCNH2, CRNKL1, CEP192, RIBC1, EPB41L3, CNTN1, RASD1, TLN2, SPARC, DIAPH1, SOX6, GOLGA3, BPI, NPR1, DTNB, RHBDF1, PLCB3, TMEM181, BAIAP3, VAC14, PAX5, MAPRE3, VPS33A, TMPRSS9, CFAP251, TPBGL, FHDC1, MANF, MAP3K9, CFL2, NEDD4L, ATOSB, CORO7, ARL5B, RGS7, TNS3, NKAIN2, EPN2, PTPN4, AMPD2, PDIA6, SCN2A, GBP7, TMPRSS15, WNT7B, PLOD2, DHX57, MYO18A, LRRC17, TLN1, CSPG5, ZFHX2, ANXA4, GRN, SNTB1, SULT2B1, TMUB2, NAP1L4, SVIL, JPH2, ZFHX3, CRACR2A, DIP2C, RDX, DNAH5, USP48, PRDM12, AP3B1, DSCAML1, CAMK2D, ITGA9, ADGRL2, SERPINB1, MET, SLC1A5, CACNA1I, ATP1A2, GORASP2, EXOC1, ERO1B, PKIA, PADI4, AGAP1, ADAMTS18, FYB1, EDNRA, USP8, ACOD1, PFKP, SLC2A11, SCIN, HCN1, FMNL3, RAPGEF6, COL4A5, TANC2, PPIE, NTF3, MCTP1, SERINC1, UGP2, UNK, TFCP2L1, ALDH18A1, PDGFC, PTTG1IP, SMOX, MAP2K2, PADI2, ADGRF5, KCNJ3, SNCG, P4HB, PITPNC1, GSN, GNAO1, AGL, SSPN, CRTAP, CFAP47, VEGFA, OPN3, LCP1, TTC27, FBXL16, JAG1, HTT, TGFBI, PRKAA2, TOX, ANKMY1, NLGN4X, RCN1, RBFOX1, RBM25, BLNK, TRIB2, HDAC5, MUC5AC, CTXN3, LMX1B, IL16, ARHGEF4, KHK, ADAMTS14, MMP21, NGFR, TRIM9, GFRA1, MRPS30, ERBB4, GUCY2D, TBC1D13, FBXO10, ADAM10, ARHGAP9, SPHK2, FBN3, FKBP3
Column: 41467_2019_12687_MOESM2_ESM.xlsx-DESeq2_T21vT20_upregulated-Unnamed_7
Caption: Supplementary Dataset 1

Genes (712): CRYBB1, RSPH14, BEST2, MYO10, PLEKHG1, C9orf72, PUM2, TFPI2, MRC1, FOXC1, VEGFA, KBTBD12, GCN1, RBMS3, ARL5B, NKX6-1, CSTF3, UBE2R2, TRRAP, EML1, BAX, TDRD6, SMCR8, KLC1, RCC1, MATN1, TTC31, ALS2, HSPG2, RAB29, SHH, PARP2, UGT1A5, RGS3, DUSP8, BMS1, PLCH2, TNS1, PAN2, CYP4A11, CASKIN1, ACP6, PHLDB1, FANCI, PBRM1, TRMT10C, IGDCC3, PAK1IP1, MTCL1, SASH1, RFTN2, WNK1, MSR1, POLR1B, ADA2, MAP1LC3C, MTAP, COL1A1, ELL2, SLC8B1, IDH3A, POLR3B, P2RY1, WDR41, CBFA2T3, MYORG, PIAS1, NTNG1, ANOS1, SIX4, ARHGAP35, ANXA2, ZNF385D, SLC20A2, PLCB4, DDX18, DDX31, FBXL13, HNRNPL, OLFML2B, EXD2, CFAP251, GRIP2, XPOT, RAB6A, MRPS30, AGPAT3, TEX14, NSUN2, MBTD1, TDRD1, PKD1L1, EIF3M, POLG, FAM120A, ENTPD2, TMEM263, DHRS3, ZNF106, RNF32, SELENOT, HCFC1, KIF5C, BDKRB1, MORC2, CCT6A, MNT, ATF7IP, ST6GAL1, PEX1, SCX, PEX3, NUP188, ABT1, WDR3, SLC25A4, TRIOBP, SULT1B1, WDR36, KCNQ5, GSPT1, SMTNL2, ZNF385B, LRRK2, PRRX1, SLC8A1, CFAP47, DHX30, UBE2QL1, ABHD5, KANK1, NOL11, KCTD10, TSEN2, ITPKC, FRMD1, DIAPH2, HPRT1, NCOA5, PHYH, RAD54B, ZEB1, NFS1, ALOX5, PARS2, STXBP5, NGFR, SULF2, DNAH12, EEF1A1, RRP36, TP53RK, NDUFA13, ANGPTL2, HABP2, MAP3K9, VCAN, GOT1, PCMTD1, GRN, EPHB2, GATA2, TULP4, IMP4, COL13A1, INKA2, DHX8, GPAM, DDX52, CDH2, LOX, GAS7, CPSF6, MEX3A, PIGQ, RNASEH1, PRKG1, EXT2, FN1, NID1, DIS3, POLR2A, TOMM40, ROCK1, MAST2, UGDH, PPM1E, RAB2A, TLE4, ATM, ABCB1, FRMD4A, EBF3, PHF13, DIDO1, PPA1, MAN1A2, TMEM209, LARP4, CNPY2, PRB2, TEX10, PPFIBP2, NMD3, DGKD, PRKAA2, KRR1, CACNA1D, SHROOM2, TMUB2, POLRMT, FAT1, SIPA1L2, MGAT5B, ELK3, GAREM2, ATP2A1, UTP6, FANCB, SH3GL3, KCTD3, AXIN1, ZNF696, MDN1, AMMECR1, TTN, HOXB1, LRRN2, B4GALT2, SLC4A2, SLC16A8, STT3B, GBP2, RFX4, ST14, PCDH9, CFAP52, RSL1D1, CARM1, FAM32A, NAGLU, GABRA3, GEMIN7, PRDM16, SSC5D, ADAMTS18, CHRNA10, CDK12, COL11A1, TGM2, SLC12A2, NEO1, SNUPN, GCC1, TOP2B, SLC19A3, PTPRK, RRAGA, MACROH2A1, TRIM71, SLC5A5, KIRREL1, FMN2, EMC8, NR2E1, ADHFE1, UBE2Q2, DLL1, XRN2, MYADML2, ATP13A4, RAPGEF2, TRIM54, DET1, TKFC, ARL4A, ACVR1, TMEM68, R3HDM2, LAMB1, FNDC4, FBXL17, IMPDH1, TOMM70, MYH7, KCNQ3, TNFAIP6, SMOC2, SLC25A13, AK7, NUP205, THADA, B3GALT6, ZP3, PLCB3, SEMA3D, SEMA6A, ZC3H7B, LIPM, RRP8, CUTC, SSPN, GTPBP6, JAK2, LRP4, FOXB1, SH3PXD2A, ARL14EP, CAD, SBSPON, SRSF3, LTN1, COL3A1, ZNF124, PITPNB, NAB2, STK17A, MYLK3, GIT2, ST6GALNAC2, MRPL46, MTREX, GLUD1, ADGRL2, KLHL29, ARHGAP24, MAL, CNGB1, WDR46, FMNL2, MINK1, SLC7A9, INSR, TBL1XR1, NCOA7, RNGTT, ZNF462, MFSD12, CEP97, MLLT1, HK1, SNCG, EIF1B, SLC35F1, SPIRE1, SERPINF1, TSPAN18, MBNL3, AQP3, SLC10A1, WNT11, HMBOX1, STOX2, NPHS1, PPP1R10, RAB23, SALL2, CLP1, LDLRAD4, MECR, SGSH, PRICKLE2, MTUS1, IPO8, HMOX2, RUNX1T1, XPO7, TENM3, STK17B, RPTOR, PDCD2L, NATD1, SLC25A27, CHSY1, ROBO2, PRKAR1A, PROS1, MCUR1, PLXNA1, SSTR5, CDK6, SMTN, PBX1, ADAMTS12, GNL2, DNAL1, PRDM14, FAM47E, RBM25, STOX1, FREM1, HPS6, FUBP3, FBXO41, NCOR1, USP54, PMS2, VAC14, KDR, KHDRBS2, RSPH9, RHOT1, SERINC1, LGR4, MLLT3, ANKRD10, NUAK1, ACTL6A, ADCY3, LARS2, CA2, TPBGL, TFDP1, BOP1, EXOSC10, PLEKHA6, MARCKS, ADAMTS6, PNO1, FAT4, DVL3, TDRD15, VWA7, ALOX5AP, TBP, AGXT, MARK3, SLC26A6, DYRK2, DDX17, KIF2A, ATP2B3, SFRP5, ZNF625, VSNL1, ZP2, PTK7, INTS2, HS2ST1, ACCS, RRAGC, TMLHE, DNAJC13, CACNA1S, HUWE1, SLC9B2, FYCO1, NR2C2, GPX4, ATOH8, ABCG2, WDFY3, ADCY9, LRRC10B, ZNF77, DNMT3A, ARG2, TGFBI, EMC1, GTSF1, CPLX2, TAF2, RMC1, SNN, ZNF414, MAP1LC3A, CRISPLD1, RBFOX1, CORIN, FRY, ARHGEF18, SLC31A1, MMP15, FBXL16, FTSJ3, TSPAN1, KCNJ11, USP48, POLR3D, B3GNT3, SULF1, EGFL6, SYT4, ZNF135, DNAH7, ACVR2B, THUMPD3, CIMAP1A, USP36, CNBD2, POLA2, CCDC33, RS1, KDM6A, FBN3, ABCE1, TMEM86A, VWDE, GRPR, CERCAM, CLPX, FNDC1, PABPC4, MTCL3, USP49, NAV2, NOP2, CACNA2D2, PINX1, SLC12A3, LRRN1, SLC43A2, TMEM260, XPA, BRD4, MEP1B, INSC, PLEC, RECQL4, RPL7, MAP3K1, LYPD6, NDUFA7, TCF7L2, CCDC175, RAB40C, FBXO33, RBM4B, NOVA1, LRTM2, SMARCA2, SMYD3, TDRD9, POLR3E, ACACA, ABCC2, SLC16A1, ADAMTS3, SIX3, PTGER2, HOXC9, SCN3A, RBM26, KMT2C, ASL, NCEH1, CACHD1, RAB20, COL21A1, NAA16, EPHA4, MTERF1, BCL10, WLS, CHD4, CADPS, PELI1, PPP2CA, PKNOX2, ALKBH6, PACC1, FZD2, NR1H3, GDPD5, FKBP9, RBFOX3, RHEB, SURF4, CFAP144, DSCAML1, ACSL6, ZNF500, TBC1D1, ACVR2A, EPHB3, CDK5R1, PHLDB2, ARMC1, EDA, SRRM1, DDX24, PIAS2, NAP1L4, GRIK2, TCF4, SFRP1, ABCC1, SMG7, CDH1, PPP3R1, ME2, TBC1D20, SIK2, ATXN2, TRIM55, FAM53A, ZNF660, SMCHD1, TRIP12, PTPRF, USP22, SHISA4, NSD1, MIPOL1, KCNJ12, SLC7A5, MAP3K4, ARIH2, SMG8, EED, LONRF1, CEP192, CXorf58, COL14A1, MYCN, FZD4, SIRT5, NOA1, CYP26A1, CMIP, SLC7A2, PPARGC1A, MMP21, DDX56, OTOR, PHEX, PRPS1, SLC7A7, GREM1, SLCO4C1, TRIM25, RGMA, RCN1, TBL3, SLC4A10, IPO7, KCNT1, TWIST1, FOXP1, MTR, SAV1, CLASP1, ZBTB18, BCAN, ZNF532, FOXO3, CPA6, SLC66A1, DCUN1D3, ADAMTS17, ENTPD3, DIAPH1, ZDHHC14, ELF1, MRPL27, DOK4, ZNF148, PPP4C, TASOR2, NLK, CRAT, ANKRD1, PWP2, UTP25, SMTNL1, PHACTR1, CD36, MICALL1, CTCF, RBL2, SBF1, COL22A1, RINT1, PLXNA2, GDF10, DMBT1, ANAPC1, TOE1, ARL16, STARD3NL, UTP20, SCN2A, KRI1, LEMD3, PRKCD, PFKFB1, AGAP2, SS18L1, RRP12, GTPBP8, PUS3, ROCK2, PIK3C2A, ATF2, DGKG, LRRC8C, ABCC5, C1orf21, GAREM1, PRMT2IP, CNOT2, PFKM, DDX27, ENC1, CTNND2, TIMM23B, RGS16, PLOD3, NXF1, BRWD1, RANBP2, PDE8B
Column: 41467_2019_12687_MOESM2_ESM.xlsx-DESeq2_T20vT18_downregulated-Unnamed_7
Caption: Supplementary Dataset 1

Genes (1199): MEIS2, TCN1, TFF2, SEC61G, TLX1, MGAT4C, TMEM62, PDCD2, LRRC17, CYP26C1, NAB1, LRAT, TBC1D5, ID2, ECE1, ZNF729, WNT9A, SLC67A2, NFKBIA, KAT7, MAL2, KAT5, SEMA3F, ST13, HNRNPH2, TOM1L1, GFPT1, CPAP, NT5C1A, WDFY3, SMAD6, MYOM2, FAM221B, MPHOSPH10, RIMKLB, CCNI, FGF9, POMP, AIMP1, APRT, ZFPM1, MITD1, TEP1, MYZAP, SLC25A1, PPM1K, SERPINB1, ZCCHC3, CYTH1, MAN2B2, ARID3A, FRMD3, CGN, NACA, BMP3, FGF8, SYT14, WNT1, HPCAL1, ASIC1, EHF, ARID5A, RND1, CRY1, RND2, SLC30A1, EYA1, CDKN3, MYCN, PRKACA, NDUFA10, MIER1, MVB12B, KIAA1217, FGD4, DST, MUC5AC, INTS14, ZNF628, SYNE1, DENND11, PLBD2, ZFHX4, MDH2, RECK, SFMBT2, TMEM164, OLFM4, FANCC, NFRKB, FAM3D, CIB1, PCDH18, ADAP1, STX11, XDH, RORB, ADORA2A, PSMB7, FNBP4, HK2, GCLC, CD151, CCDC152, TRIM9, FOS, GALNT14, TNIP3, WNT7B, MEGF8, CMTM7, SLC31A2, GGT7, MX2, CPM, LRP1, AGL, SLC5A6, SPECC1, CDS2, DRC4, TIMP3, IRX2, STAT5B, PLXNB1, ETV6, COASY, RAB30, CNRIP1, PARVB, JAG2, BOK, ACO1, PRDM12, CYP51A1, PADI4, ANXA11, PSMC1, HSP90AA1, MARVELD3, GAS1, CARMIL1, LTC4S, WFS1, PLCXD1, LMCD1, ASAP2, IQGAP1, TTC21B, LGALS3, PSMD4, FER1L6, CADPS, POU4F2, SYT1, TRIO, LRRK2, PHKB, CFH, UNC5C, DYNC2H1, TMEM38A, MATN2, HHIP, LARP4, TBC1D10B, DSPP, ACLY, TIMP2, SATB2, TMEM238, LMO7, NSF, DIAPH1, PPFIA2, ATP2B4, EFHC1, CDK2, DTD1, ATP5PF, MYT1L, RAPSN, ARHGEF33, TMPPE, EDNRB, FZD4, BICD2, ITGB3, MPDU1, AGRN, PPP1R16B, HLF, PKIA, ACTR3, CALR, PGD, WNT3, NIPA2, TPD52, CIPC, SNTG2, DPP4, GRPEL1, STXBP5, GRIA4, KLF2, GAS7, SLC6A8, PFN1, DYNC2LI1, CNTN2, GSTZ1, WFDC3, RRAGC, DSP, PHYH, ATOSB, TRAF3IP2, PIGU, LSM5, ABRACL, ALDH18A1, SMIM11, CLDN9, CAPN9, MAPK12, CYP4B1, DNPEP, IGFBP3, PROX1, DNMT1, ANOS1, HIF1A, DUSP7, CCN1, DCLK3, COL11A1, B4GALT6, NUAK2, SERPINH1, NDRG3, TBC1D7, TSPAN15, STOM, IRAG2, DAPP1, PKP3, NOS3, COL3A1, STK17A, ALOX5, BACC1, KANK3, CHDH, PTCHD1, MIEN1, ACOD1, EPDR1, HDAC4, PSD, COL12A1, SPNS1, FBXL7, HAND1, ACOT9, PAPPA, TSG101, WNT6, ELF2, YY1, CRISP3, MOXD1, ITGB1, TNS3, AP1AR, ATP6V1B2, RAPGEF1, IGFALS, PDGFC, ZFYVE21, LNX2, WDR74, ANTXR1, BCAR1, AACS, SFRP2, SYP, MPDZ, TSC22D1, EYA4, ADAM17, RERG, MOB1B, FKBP3, SHANK2, GGT1, RAB11FIP2, TICAM2, AXL, MAPKBP1, KLF6, ZFHX3, CACNA1I, RAB3C, SLC16A8, NET1, PADI2, SIRT2, FOCAD, KCNIP4, URB2, CASD1, DPY19L3, FRMD4B, OLIG2, ATP7A, TBC1D1, EIF2S3, ACKR5, SHISAL1, HPDL, SLC6A3, RBMS1, OLFM1, NAGLU, ACADM, ITGA2, PPP1R3E, ERBB4, ZZEF1, PRORP, CBFA2T3, SPOP, ARPC4, EFHB, MYH11, SEC23IP, FERMT2, DNAH5, PRIM1, GORASP2, CELF2, VPS41, GPR135, TNFRSF11B, MDM2, HOGA1, MYH9, SH3GL3, MYO15A, LYVE1, MYO1D, PLCB1, OPN3, ICE2, NDUFB6, FAIM2, LCMT1, ADAMTS3, MAGI1, PHLDA3, COL2A1, SLC35G1, AASS, TBC1D30, DCLK2, CGNL1, RNF113A, MPC1, EXOC3, SOX10, BMP4, NPY1R, CNGA3, ANXA4, SLC38A3, SLCO1B3, ARID4B, SARDH, FSD2, DMTF1, ARB2A, NLGN4X, ADGRF5, COL21A1, SHE, SV2C, ADRB1, PPP4R4, PRRG4, SULT6B1, TRIM25, PRSS16, TRPS1, ARHGEF4, NOVA1, NIBAN2, MELTF, ZBTB16, GSR, DGKD, OPLAH, DENND3, UBE2A, DNAJA1, EGFLAM, UBE2R2, ARHGAP15, PARP3, WAS, OSR2, MAP3K15, DNAJB11, RFFL, ATP2B1, FLVCR2, IRF6, PHRF1, MYO18A, EEPD1, LMNA, HERC2, FHL2, CALD1, RAB8B, FHDC1, CDC42BPB, LHFPL5, TMEM33, KCNJ3, COMP, PTBP2, HES1, ADGRB3, FAM47E, RIGI, PTGES3, SSU72, SULT2B1, SH3GLB1, DMBX1, XRCC3, NEMP1, SNAP25, CSPG4, DCDC2B, HGF, PSMD2, ST8SIA6, PHEX, STX16, NTN4, SLC35F5, CACNA1D, KRT9, SCIN, CTNNAL1, RBM25, ATP8A2, INKA2, RFT1, AP2M1, ZBTB35, HEXIM1, GPR155, DSC1, NRBP1, LMBR1, FOXD1, PTPN4, UBL7, ESM1, GSTM1, AHR, GNAI2, MSANTD1, TRIM65, DNASE2, TMX3, SPARC, ZDHHC21, MEMO1, RFC3, COMMD9, NMNAT2, SDR16C5, FLNC, GOLT1B, PTPRO, CDH3, MACROD2, AKAP9, SIAE, ASH1L, MYOF, TNFRSF14, DPYSL2, AQP4, FBP1, MEGF6, PPFIA1, PDLIM3, SIX1, CHRNA10, CAPN1, ITGB5, MYH10, CNBD2, SKIC8, PARP12, RASSF2, PLA2G4A, TEAD1, PRKAA2, GABARAPL2, SCHIP1, PAX5, MGAT5, SSUH2, SGSH, UFL1, COA1, GIN1, CDC42EP4, ENC1, ITGA11, ADD1, SORCS2, ANXA7, PLPPR1, FAM89A, GREM2, NEU2, SNX17, SIX4, SLC45A3, COL11A2, ZSWIM6, TMEM59L, TMX1, PSMD14, TGFBR2, KRT8, SETD9, GRB14, HBEGF, EPB41L4A, PCYOX1, YTHDF2, PARP1, NUDT14, PDRG1, SULF1, TRIM8, FREM2, FSIP1, ELF1, ENO1, PTPRS, CCDC47, METRN, PRADC1, UNC93B1, ARHGAP18, RIMBP2, DAAM2, PLCL2, MATN1, FBLN1, PUDP, SCN1B, ZAN, TSHZ1, ARF4, VIT, NTPCR, ZNF574, ACTA2, ADA2, B3GNT6, SRPRA, ATP6V1E1, TSLIG1, LMNB1, ARF3, FOSL1, ATP6V1H, NID1, SRM, PARP4, SCPEP1, FBXO32, SMAP2, NEDD4L, SLC75A1, FAM184A, SPART, SLC16A4, FA2H, S100A1, NXPE3, PDE1C, NPR1, DCLK1, TMEM243, COL22A1, RBM26, ANKDD1A, COL6A2, MEIOB, TXNDC5, TJP2, HEXD, ATP6V0A4, SNTB1, B4GALT2, ITGA7, ST6GALNAC2, BDH1, TEN1, HIGD1A, CD109, P2RY1, NIBAN1, PSAP, PRR11, IL17D, CFAP43, ADAM9, TBCB, TFPI2, PYGL, SORL1, GNG2, SVIL, ADHFE1, CHP1, LOXL3, SCYL3, MAP2K2, PSMD13, NTRK2, SETD1A, MNX1, CHRNA1, JPH2, THG1L, PLEC, SPTLC2, NEK9, AAMP, TM9SF2, SAXO6, RHPN2, CASKIN2, DNMBP, RHOU, CFAP70, LHPP, SIL1, ESRP2, KANK1, KIAA1549L, ST3GAL5, RIPK1, C11orf65, MXRA5, MPRIP, ZMYM1, CTSZ, TPM1, IQCH, PCDH9, CRIM1, FAR1, SV2A, SUSD1, ARHGEF26, SQOR, RNF213, GALNT3, ATP2B3, HCK, HDX, MFSD6, EBF3, ZNF787, VPS50, ETFB, UPK3A, HMCN1, DUSP10, EXT1, CEP112, MSX2, KIF1A, TCHH, DCP1B, CTSA, QSOX1, DOT1L, CORO7, PAOX, TFCP2, MYO9A, GPCPD1, UGT8, FAM32A, PDIA6, GSN, ANXA5, AP1M1, JUN, UPK1B, CNKSR3, CARS1, PLIN3, KIF3B, PALD1, HTR4, NMRK2, TFE3, POT1, RNF135, IRF2, MICAL3, RETN, PPP1R10, TM9SF4, LGALS8, CAP1, MMP2, CLPX, DERL1, NHLRC3, SPTBN1, DHRS7B, IRF2BPL, MYH6, PDE10A, AVIL, ASIC2, DUOX1, TMEM200A, TNS1, PDCD6, CPT1A, OLFM3, DUOXA1, DSCAM, APH1A, JAG1, EHD3, KIF6, ARFIP2, PKM, SAP18, TWIST1, HDGFL3, DMD, RALGAPA1, SGSM3, MET, WDTC1, ITGA10, PRLR, NDUFA7, HSD17B14, GIT1, TTC27, GMPR2, DCX, STX5, ZNF608, SIGIRR, YWHAE, SPAG17, TRAPPC9, COPZ1, TUB, DSC2, B3GNT3, CTXN3, SLC1A5, ABHD12, TREX1, YPEL1, XKR6, PDCL3, MYO5B, DHRS1, LARP1B, OGFR, FBXL18, CLPS, LAPTM4A, KLC1, TTC7B, PDZD8, RABAC1, LRP2, SLC13A1, CRELD1, NIPSNAP2, FADS6, KSR2, MON2, PPP1R9A, RSPH3, RIPK2, HTR5A, GALNT9, LMF1, CROT, SLC2A11, WTAP, ELAPOR2, TMCC2, TSPAN12, GPX4, STAMBP, PPP2R3A, TRAF3, COPA, CLVS2, MMP21, ARPC1A, TRPM5, ATP1A2, PXDN, PDLIM1, GADD45B, PC, APLF, ARHGEF5, REL, NMI, NSMF, CYP7B1, FMNL3, CAVIN2, ENTREP2, MFAP3L, LRATD2, MSH2, CD63, DHPS, CXCL8, BMPER, ABCC8, APMAP, CDH2, CEP290, TNNT2, CSTB, ARL8B, REEP5, ARHGAP9, NHLRC2, TBC1D24, TUBB4B, CKM, RASD1, UBA3, CBR1, VWA5A, MPZL2, MCM3AP, KEAP1, NFASC, ITGA9, HDAC10, IGFBP7, DUSP4, CDON, RINT1, MYH14, TRIB2, ARMC8, AGXT2, TNS2, GBP7, BLOC1S3, ITGA5, LBP, STRAP, GATD3, PTH2R, GLRA2, SLC5A7, TBK1, ABLIM1, PITPNM2, CEBPB, SEMA5A, NEXN, SGK1, PENK, EPYC, TTPAL, EVI5L, MASTL, MME, PARK7, RAB27A, SPEG, CAPN3, SEMA5B, ZFHX2, PCNA, NFKBIE, CAV1, SVEP1, SHROOM2, SLC24A4, TRAPPC3, PTTG1IP, CFAP54, PRSS12, SLC35B3, CMBL, CEP120, MYG1, RAB5C, POLR3A, CPNE3, ZDHHC17, RGS7, NLRP3, CSK, KLC4, CERS2, PTPRA, TGFBI, SLC22A7, EML1, VDAC2, HOOK3, OCA2, ADAMTS7, WDR1, RFESD, GLRX, CLPB, NIPAL2, CFTR, RAB15, DGKQ, PRDM15, FRMD1, GBP2, GPD2, RALBP1, DMBT1, MCL1, QDPR, TRAPPC10, MOB2, GCLM, SYTL1, ANGPTL5, LRRC18, PRRC1, PALMD, GNAQ, COL15A1, GPX2, DBNL, CRYBA2, TRIM29, PRDM8, NOS2, GGH, RFLNA, LASP1, IYD, CARD11, TMC5, TRAK1, NR4A1, KLHL7, DAG1, TANC2, PRKCSH, SLC24A1, MYLK, EIF2B3, SRSF5, TNR, BTBD10, TPD52L1, TM9SF3, PSMD1, AMOTL2, RMDN1, KCNK16, GMFB, MFRP, PPP3CA, PRTG, IL17B, IDNK, KLF12, ADAMTS14, SLC2A1, RBPMS, DDOST, NPAS2, CYP8B1, UMODL1, ACSBG2, CYB561, CRAT, ASH2L, RHO, NDEL1, FGF19, PSMC5, HSD17B10, CAPZA2, B3GNT2, SLC9D1, NEK10, PSMA4, MYH3, DENND2B, CNTN1, EVA1A, ELK3, CSRP1, PPM1L, COL1A1, PFKP, PARP9, CACNA1G, FRAS1, SHMT2, GDI1, BAMBI, OARD1, PIK3R5, HMX3, DNAH3, NEUROD1, NLGN3, RHOBTB1, VWDE, COL5A1, ATP6AP1, NUCB2, CYTH2, COL6A3, SAMD4A, CSPG5, ASMT, GBX1, COL14A1, CLDN18, GHR, B3GNT7, NPR3, BPI, AGR3, CXCR3, ELK1, SDC1, HINT1, ECE2, WWOX, TFAP2B, ATP2A2, CAPN8, FCGBP, PLEKHG1, C7orf25, IMPA1, ARHGEF39, MYL6, CAMK2D, AVPR2, RALA, IKBKB, SEMA6B, PIM1, AP2S1, NR2F1, ARL2, TPI1, OSBPL11, CEP170, GALNT12, CTNNB1, STRADA, ADAM19, MRPL17, MEIS1, ABCG2, OSBPL6, RNF7, ZC3H13, MAP3K7, PSMA5, NDUFV2, PSMD12, ADAT1, DTNB, RIMS2, RAB1A, VAV3, TMSB10, CHST5, FBXL13, LMX1B, RARB, AKR1A1, STRA6, PAQR4, EPS8, SLC24A3, AP3B1, NECTIN1, ITPR1, RDX, ZNF469, CFAP36, HAO1, BCAT2, PTRH1, RPS15, RAB13, VGLL4, C1GALT1, CUL9, DNMT3A, MYO16, SLIT1, IQSEC2, AP2A1, PITPNC1, GLT8D1, RAB5A, SLC4A4, CLK2, FOXP1, SNX6, CFAP61, RND3, MARCO, PNP, NAMPT, EEA1, VPS4B, SYTL3, NBEAL1, POLR2A, NRCAM, ITGB1BP1, EEF1D, TIMM8A, MYO6, SACK1G, NLRP12, TNF, C1orf115, DOCK5, SIGLEC15, CPNE8, SLIT3, COLGALT1, MIDEAS, SMPDL3A, SLC25A11, SNIP1, SSBP2, ZDHHC12, FLNB, ADGRV1, HECTD3, QPCT, SYT2, RASGRP3, ANGPTL2, ACOX3, CALML5, SEC13, TLN2, GRM7, RAB2A, RFX6, PARP15, EVPL, DHRS12, WARS1, SUOX, FAXC, SMARCD1, GGPS1, MCAM, PIR
Column: 41467_2019_12687_MOESM2_ESM.xlsx-DESeq2_T20vT18_upregulated-Unnamed_7
Caption: Supplementary Dataset 1

Paper: PMC6795873 (part 2 of 3)
